Gene lists read by software from the paper's tables and supplementary files (Rummagene). Names were converted to human gene symbols, whatever the organism studied; row order is not kept.

Genes (24): ABR, ARMH4, AUTS2, CCN4, CECR2, CHFR, COLEC10, CTDP1, CTDSPL, DEFB112, DGKI, DLGAP1, DPP6, DYNC2H1, LRP12, MCTP2, PARD3B, PDE8B, REEP3, SNX16, TEKT3, TENM3, TNKS, UTRN
Column: 41598_2018_34361_MOESM8_ESM.xlsx-D50_D53-G00_G99-Unnamed_8
Caption: D’ > 0.99 with variants previously identified as influencing multiple human traits46,47 (Supplementary Table **S7**)  Table S7

Genes (22): AUTS2, CCN4, CHFR, COLEC10, CTDSPL, DEFB112, DGKI, FOXL1, ITGA9, KCNG2, PARD3B, PDE8B, PKIA, PTN, SNX16, STX11, TEKT3, TNFRSF11B, TNKS, UTRN, WDR41, ZFPM2
Column: 41598_2018_34361_MOESM9_ESM.xlsx-LD_variants-GTEx-Unnamed_28
Caption: in LD were considered, the expression of 17 genes may be associated (Supplementary Table **S8**)  Table S8

Paper: PMC6206057
